Source: Rummagene, which extracts columns of genes from supplementary tables. Genes are given as human symbols even where the study used another organism, and not in the table's order.

Genes (16): ADGRA3, CASKIN1, CCL5, CD2, CD3D, CD8A, CD8B, GTF2IRD1, KCTD15, KIAA1549, NCOR2, NKG7, PTK7, SOCS7, TIGIT, UCK2
Column: 44319_2025_407_MOESM10_ESM.pdf-2-Unnamed_0

Paper: PMC11976970
